Paper: PMC6891552
Source: Rummagene, which extracts columns of genes from supplementary tables. Genes are given as human symbols even where the study used another organism, and not in the table's order.

Column: molecules-24-04030.nxml--Protein_Target
Caption: (RXRA). The major function of each of the protein targets can be found in **Table 2**  The major biological functions of the DIA-DB protein targets, the docking cutoff score, and the total number of potential inhibitors identified for each targetDPP4FFAR1HSD11B1INSRPTPN9RBP4AKR1B1AMY2AFBP1GCKMGAMPDK2PYGLNR5A2PPARAPPARDPPARGRXRA
Genes (18): FBP1, NR5A2, GCK, PDK2, RBP4, PPARG, HSD11B1, PPARA, PTPN9, FFAR1, PYGL, MGAM, PPARD, RXRA, AMY2A, INSR, DPP4, AKR1B1
